Gene lists read by software from the paper's tables and supplementary files (Rummagene). Names were converted to human gene symbols, whatever the organism studied; row order is not kept.

Genes (11): ITGA6, ITGAL, ITGA1, ITGA8, ITGA7, ITGB5, ITGB4, ITGA3, ITGA9, ITGA4, ITGA10
Column: oncotarget-08-76816.nxml--Gene
Caption: stage and serum AFP levels, we found that among the 24 integrin family genes, ITGA**5**  Multivariate Cox proportional hazards ratio analysis of integrin genes expression and overall survival or relapse free survival in HBV-related HCC patientsLog-rank PITGA1ITGA2ITGA2BITGA3ITGA4ITGA5ITGA6ITGA7ITGA8ITGA9ITGA10ITGAEITGALITGAMITGAVITGAXITGB1ITGB2ITGB3ITGB4ITGB5ITGB6ITGB7ITGB8

Genes (24): ITGAL, ITGB3, ITGB2, ITGB7, ITGA4, ITGA10, ITGA9, ITGA7, ITGA3, ITGAE, ITGA1, ITGB1, ITGA2, ITGB8, ITGA2B, ITGB6, ITGAX, ITGAV, ITGB5, ITGA6, ITGA5, ITGB4, ITGAM, ITGA8
Column: oncotarget-08-76816.nxml--Integrins

Paper: PMC5652745
